Paper: PMC5664825
Gene lists read by software from the paper's tables and supplementary files (Rummagene). Names were converted to human gene symbols, whatever the organism studied; row order is not kept.

Column: 13059_2017_1341_MOESM1_ESM.docx-20-Group
Caption: We sequenced and assembled the genome sequences of Capsicum baccatum PBC8**1**  (DOCX 1014 kb)
Genes (6): C6orf47, CLIC1, PRB3, BAG6, MSH5, GPANK1
